Paper: PMC5087844
Source: Rummagene, which extracts columns of genes from supplementary tables. Genes are given as human symbols even where the study used another organism, and not in the table's order.

Column: pone.0164751.s005.docx-0-Antibody_Specificity
Caption: eBioscience, USA. Both BAL cells and PBMC were stained in two separate antibody panels (**S1 Table**)  Monoclonal antibodies and panels used for staining of T-cells.(DOCX)  Click here for additional data file
Genes (5): CD4, CD8A, IL10, IL17A, TNF
